Paper: PMC7511356
Source: Rummagene, which extracts columns of genes from supplementary tables. Genes are given as human symbols even where the study used another organism, and not in the table's order.

Column: 41419_2020_2984_MOESM6_ESM.docx-0-Name
Caption: actin house-keeping gene expressions. The primers used in qRT-PCR are shown in Supplementary Table **S3**  Supplementary Table S3
Genes (12): CDK1, CPEB1, CPEB2, CPEB3, CPEB4, CTNNB1, FOXQ1, GAPDH, ID3, MCL1, MTDH, TOMM20
